Paper: PMC7532638
Gene lists read by software from the paper's tables and supplementary files (Rummagene). Names were converted to human gene symbols, whatever the organism studied; row order is not kept.

Column: 40364_2020_Article_229.nxml--Gene
Caption: momentum. Cancer cells are more susceptible to ferroptosis due to high cellular activity (Table **3**)  Known genes effects on ferroptosis in various cancersGPX4CHAC1NRF2HIC1HNF4ACISD1GABPB1-AS1TAZ/NOXBAP1TFR1HSPA5SystemXc−GRP78ACSL4P53RRAP53HSPB1SLC1A5GOT1
Genes (10): HSPA5 GPX4 CHAC1 HNF4A BAP1 TP53 CISD1 ACSL4 HIC1 TFRC
